Paper: PMC6785895 (part 1 of 3)
Source: Rummagene, which extracts columns of genes from supplementary tables. Genes are given as human symbols even where the study used another organism, and not in the table's order.

Column: 13148_2019_725_MOESM3_ESM.xlsx-Supporting_data2_DMRs_of_BPA-Unnamed_3
Caption: effect was consistently strongest for BPA and weakest for BPF (Additional file 2: Table S**3**)  DNA methylome-wide results in biphenol-treated MCF-7 cells and in TCGA breast cancer patients. DNA methylome-wide results (DMPs and DMRs) of MCF-7 cells treated with BPA, BPF and BPS ± ERI for 48 hrs and DNA methylome-wide results (DMPs) of ER-positive breast cancer tissues when compared to adjacent normal tissues in TCGA breast cancer patients. (XLSX 2.310 kb)
Genes (2013): AAK1, AASDHPPT, ABCA12, ABCC1, ABCC12, ABCC3, ABCG1, ABHD14B, ABHD15, ABHD16A, ABR, ABT1, ACAD10, ACAP2, ACE, ACKR2, ACKR3, ACOT1, ACOT11, ACOT12, ACOX2, ACOX3, ACP1, ACSF2, ACSF3, ACSL3, ACTL6B, ACTL9, ACTN3, ACTR3C, ACVRL1, ADAM10, ADAM12, ADAM2, ADAM21, ADAM23, ADAM7, ADAMDEC1, ADAMTS13, ADAMTS17, ADAMTS2, ADAMTS6, ADAMTSL1, ADAMTSL4, ADAP2, ADCY2, ADCY3, ADCY5, ADCY9, ADCYAP1, ADGRA3, ADGRB3, ADGRD1, ADGRG1, ADGRG4, ADORA3, ADPRH, AFAP1, AFG1L, AFP, AGAP1, AGAP2, AGBL1, AGL, AGPAT4, AGTR2, AHCYL1, AHNAK, AIG1, AJAP1, AK7, AKAP7, AKAP8, AKR1B1, AKT3, ALDH1A2, ALDH1L2, ALDH7A1, ALG14, ALK, AMACR, AMBRA1, AMDHD1, AMOTL1, AMPD3, AMTN, AMY2B, ANG, ANKFY1, ANKIB1, ANKRD11, ANKRD12, ANKRD17, ANKRD27, ANKRD33B, ANKRD44, ANKRD45, ANLN, ANO4, ANO7, ANTXR2, AOPEP, AOX1, AP1G2, AP2S1, APBA1, APBB1IP, APOB, APOO, ARAP1, ARAP3, AREG, ARHGAP15, ARHGAP22, ARHGAP29, ARHGAP31, ARHGAP39, ARHGEF10L, ARHGEF15, ARHGEF16, ARHGEF7, ARID1B, ARMC6, ARMC9, ARMH4, ARNT2, ARRB1, ARSB, ART4, ASAP2, ASB15, ASB7, ASIC1, ASIC5, ASPG, ASTN2, ASXL1, ATAD3C, ATAT1, ATF6, ATG13, ATG5, ATIC, ATP10A, ATP13A2, ATP1B3, ATP2A3, ATP2B2, ATP2B3, ATP6AP2, ATP6V0A2, ATP6V0A4, ATP6V1H, ATPAF2, ATR, ATXN1, ATXN7L1, AUNIP, AUTS2, AVEN, B3GAT2, B4GALNT3, BACH2, BAMBI, BAZ2B, BBS9, BCAM, BCAR1, BCAR3, BCAT1, BCKDHB, BCL11A, BCL2, BCL9L, BCOR, BCR, BDH1, BEND7, BHLHE23, BICC1, BICD2, BICRA, BIRC2, BIRC6, BLK, BLVRA, BMP4, BMPR1B, BMX, BNC2, BNIP2, BNIP3L, BOC, BRCA2, BRF1, BRINP3, BRPF1, BRPF3, BTBD9, BTG2, BTLA, BTN1A1, BUB3, BYSL, C10orf90, C11orf42, C12orf76, C14orf180, C17orf107, C19orf47, C1QL4, C1QTNF12, C1QTNF9B, C1orf141, C1orf198, C1orf21, C3orf52, C8A, C8orf34, C9orf50, CA10, CACNA1B, CACNA1C, CACNA1D, CACNA1F, CACNA1H, CACNA2D1, CACNA2D3, CACNG2, CADM2, CALB1, CALCOCO2, CALCRL, CALD1, CALHM3, CALML3, CAMKMT, CAMTA1, CAPN10, CAPN12, CAPN14, CAPRIN2, CARD11, CARD14, CARD8, CARMIL1, CARS1, CASP1, CASP12, CASP4, CASR, CATSPERE, CBFA2T3, CBLN2, CC2D2A, CCBE1, CCDC102B, CCDC141, CCDC149, CCDC158, CCDC197, CCDC33, CCDC39, CCDC57, CCDC71, CCDC88C, CCDC91, CCL17, CCL28, CCL4, CCL7, CCNB1IP1, CCND3, CCNF, CCNL1, CCNY, CD14, CD2, CD226, CD244, CD34, CD3G, CD44, CD8A, CDAN1, CDC42BPA, CDC42BPB, CDC42EP2, CDCA7L, CDCP1, CDH10, CDH18, CDH20, CDH22, CDH23, CDH3, CDK14, CDK17, CDK5RAP1, CDK9, CDKL5, CDKN2A, CEBPD, CELF4, CELF6, CENPA, CENPE, CEP104, CEP126, CEP131, CEP164, CEP170, CEP41, CEP97, CERS5, CFAP251, CFAP298, CFAP46, CFAP61, CFAP92, CFAP99, CFHR4, CFLAR, CGB2, CGNL1, CHD1, CHD5, CHD9, CHFR, CHGA, CHID1, CHML, CHODL, CHP1, CHRDL2, CHRNB3, CHST11, CIT, CITED4, CKAP4, CLASP1, CLCN7, CLDN10, CLDN8, CLDN9, CLEC4A, CLIC6, CLK3, CLMN, CLMP, CLPB, CLPTM1, CLSTN1, CLU, CLYBL, CMSS1, CMTR1, CNGB1, CNN3, CNOT10, CNR1, CNTFR, CNTN2, CNTNAP2, COBL, COG2, COL16A1, COL1A1, COL21A1, COL23A1, COL27A1, COL4A5, COL5A1, COLGALT1, COMMD7, COPE, CORO1C, CORO2B, COX6B2, CPA1, CPA6, CPB2, CPEB1, CPLANE1, CPLX1, CPNE2, CPNE8, CPS1, CPZ, CRACD, CRADD, CREB1, CREB5, CRHR1, CRHR2, CRIP3, CRISPLD1, CRISPLD2, CRMP1, CRTAC1, CSGALNACT1, CSMD1, CSN3, CSNK1E, CSNK1G3, CSNK2A1, CSPG4, CSPP1, CSRNP3, CSRP1, CTBP1, CTDP1, CTIF, CTLA4, CTNNA2, CTNNBIP1, CTNNBL1, CTSD, CTSV, CTTNBP2, CUBN, CUL7, CUL9, CUX1, CUX2, CXADR, CXCL13, CXCR6, CXXC5, CXorf38, CYFIP2, CYLD, CYP11A1, CYP19A1, CYP4F22, CYP7B1, CYRIB, CYSTM1, CYTH1, CYTH4, DAAM1, DAB2IP, DAOA, DARS2, DBNL, DCAF8, DCAKD, DCC, DCDC1, DDX43, DDX49, DEFB132, DEFB134, DENND1A, DENND2A, DENND2B, DENND3, DENND6A, DET1, DGKD, DGKI, DHX36, DIAPH2, DIP2B, DIP2C, DIPK1A, DIPK2B, DISP1, DISP2, DLEU7, DLG5, DLGAP1, DLGAP2, DLGAP4, DNA2, DNAAF11, DNAAF5, DNAH10, DNAH12, DNAH17, DNAH9, DNAJB6, DNAJC1, DNAJC16, DNM1, DNM1L, DNM3, DNMT1, DNMT3A, DOCK3, DOCK5, DOCK7, DOCK9, DOK6, DOLPP1, DONSON, DOP1A, DPM3, DPP6, DPP9, DPYD, DRAM1, DRC11, DRC3, DSCAML1, DTNB, DUS2, DVL1, DYNC1I1, DYNC2I1, DYRK4, DYSF, EBAG9, EBF1, EBLN1, ECE1, ECHDC1, ECI1, ECM2, EEF1D, EEF2K, EFCAB10, EFCC1, EFR3A, EGFL7, EHBP1L1, EHD1, EIF2AK4, EIF4G2, EIF4G3, EIPR1, ELAVL2, ELF2, ELL, ELMO1, ELMO2, ELOA, ELOVL5, ELSPBP1, EML6, ENAM, ENOX1, ENTPD6, ENTPD7, ENTPD8, ENTREP1, EPB41L4B, EPB42, EPHA2, EPHA6, EPHA8, EPHB2, EPHB3, EPHX4, EPN2, EPN3, EPS8, EQTN, ERC1, ERC2, ERCC5, ERGIC1, ERICH1, ERICH3, ERLEC1, ERMAP, ETV6, EVA1A, EVA1C, EVC, EVPL, EXOC1, EXOC4, EXOC5, EXT1, EXT2, EYS, FABP3, FAH, FAM107B, FAM110B, FAM110D, FAM111A, FAM124A, FAM135A, FAM149A, FAM174A, FAM174B, FAM178B, FAM186A, FAM53B, FARP1, FARSB, FAS, FAT1, FAT4, FBLN1, FBLN2, FBLN5, FBN2, FBRSL1, FBXL18, FBXL8, FBXO10, FBXO16, FBXO31, FBXO38, FBXW7, FCRL3, FCRLB, FER, FER1L6, FERMT3, FGGY, FH, FHAD1, FHL5, FKBP10, FLI1, FLNA, FLNB, FLOT2, FLT1, FLVCR2, FN3KRP, FNBP1, FNDC9, FOXK1, FOXK2, FOXN2, FOXN4, FOXP1, FPGS, FRAT2, FREM2, FRMD1, FRMD4B, FRYL, FSHR, FSTL4, FUNDC2, FYB1, FZD2, FZD3, GABRD, GABRG3, GAK, GAL3ST1, GALK1, GALNT10, GALNT15, GALNT5, GALNT9, GAREM2, GARIN3, GARNL3, GARRE1, GAS2L3, GATB, GBE1, GCLC, GCSAML, GDPD5, GEM, GIMAP7, GJC1, GLI2, GLI3, GLI4, GLS, GLT1D1, GLTP, GLYAT, GMDS, GNB1, GNB4, GNL1, GNPTAB, GNRH1, GOLGA7B, GOLM1, GPATCH2, GPATCH4, GPC5, GPD1, GPHN, GPNMB, GPR19, GPR34, GPR35, GPR4, GPX3, GRAMD1B, GRAMD2A, GRAMD4, GRB10, GREB1, GREM2, GRIA2, GRIA3, GRIK5, GRIN1, GRIN2A, GRIN2B, GRK4, GRK5, GRM4, GRM5, GRTP1, GSAP, GSDME, GSTCD, GSTO2, GSX2, GTF3C1, GTF3C5, GUCY2C, GYG1, GZMH, H6PD, HAP1, HAPLN1, HDAC4, HDAC9, HECW1, HECW2, HELB, HERC3, HES5, HEYL, HHAT, HIBCH, HID1, HIPK2, HIVEP2, HIVEP3, HLA-DOB, HLA-DPA1, HLA-DRB5, HLA-G, HLCS, HMBS, HNRNPA1, HNRNPH3, HNRNPU, HNRNPUL1, HOMER2, HOXA4, HPCAL1, HPGDS, HR, HROB, HS2ST1, HS3ST5, HSF2BP, HSPA13, HSPG2, HTR3A, HTR3D, HTR5A, HTR7, HTT, HUS1, IAPP, IBA57, IFI27L2, IFNA2, IFT140, IFT54, IGDCC3, IGDCC4, IGF2BP2, IGF2BP3, IGF2R, IGFBPL1, IGHMBP2, IGSF1, IGSF8, IGSF9B, IKBKB, IL17REL, IL18RAP, IL1R1, IL25, IL2RA, IL33R, IL4R, IL5RA, IL6, ILKAP, ILRUN, INAVA, INF2, INMT, INO80D, INPP4A, INPP4B, INPP5A, INPP5K, INSC, INSYN1, INTS13, IPO11, IQCF2, IQCH, IQCK, IQSEC1, IQSEC2, IQSEC3, IRAK2, IREB2, IRF2, IRF4, IRX1, ISG20L2, ISM1, ITGAE, ITGAL, ITGB2, ITGB5, ITPK1, ITPKB, ITPR1, ITPR3, ITSN2, JADE1, JAKMIP1, JAZF1, JPH3, KALRN, KANK1, KANK2, KANK4, KANSL1, KASH5, KAT6A, KAZALD1, KAZN, KCNB2, KCND2, KCNE4, KCNH2, KCNH3, KCNH5, KCNH6, KCNIP1, KCNIP4, KCNJ1, KCNJ13, KCNJ15, KCNJ6, KCNMA1, KCNN1, KCNQ1, KCNRG, KCNT2, KCP, KDM1B, KDM2B, KDM4B, KDM4C, KDM7A, KIAA1217, KIAA1614, KIAA1671, KIDINS220, KIF13A, KIF13B, KIF20B, KIF23, KIF26B, KIF5C, KIFC3, KIRREL1, KLF12, KLF15, KLF17, KLHDC2, KLHDC4, KLHL29, KLHL5, KLK7, KMT2E, KNDC1, KNL1, KNTC1, KPNA5, KRT10, KRT15, KRT33B, KRT34, KRT6A, KRT77, KRT79, KRTAP20-4, KRTAP3-1, KRTAP3-2, KRTAP6-3, KSR1, KYAT1, L1TD1, LAMA3, LAMA4, LAMB1, LANCL1, LAP3, LARP4B, LCNL1, LCP1, LDB2, LDB3, LEMD2, LEPR, LETM1, LETM2, LGMN, LHX6, LIME1, LIN28B, LINGO1, LIPC, LIPG, LITAF, LIX1, LMAN2, LMO7, LMX1B, LNPK, LOC728743, LOXL1, LPAR6, LPGAT1, LRFN1, LRFN2, LRIF1, LRIG1, LRP10, LRP1B, LRP5, LRP8, LRRC15, LRRC25, LRRC39, LRRC3C, LRRC42, LRRC46, LRRC4B, LRRC55, LRRC66, LRRC70, LRRFIP1, LRRTM3, LTBP1, LTBP4, LTN1, LUC7L, LUC7L2, LY6G6D, LY6K, LY86, LYN, LYPD2, M1AP, MAB21L3, MACROD1, MAD1L1, MAD2L2, MADD, MAGEC1, MAGI1, MAGI2, MAMDC2, MAML1, MAMLD1, MAN1C1, MAN2B1, MAN2C1, MANEA, MAP2K4, MAP3K14, MAP3K6, MAP3K7CL, MAP3K9, MAP4K3, MAP4K5, MAPK1, MAPK4, MAPK8, MAPK8IP2, MAPRE3, MAPT, MARCO, MARK1, MAST2, MATN2, MB21D2, MBNL1, MBOAT2, MC2R, MCAM, MCC, MCF2L2, MCMDC2, MCU, MDGA2, MDK, ME3, MED16, MED19, MED24, MED26, MED27, MEGF10, MEIOC, MEIS3, MERTK, MESP2, METTL22, METTL4, MFAP4, MFN1, MFSD6, MGAM2, MGAT3, MGMT, MICAL1, MICAL2, MICALL2, MICB, MIER2, MIGA2, MINDY2, MINDY3, MINDY4, MKRN2, MLLT3, MLLT6, MMP11, MMP12, MMP20, MMP28, MMRN1, MMUT, MN1, MNAT1, MOB2, MOBP, MOG, MOGAT3, MORN1, MPEG1, MPO, MPP4, MPP7, MPRIP, MREG, MRGPRE, MRGPRG, MRGPRX3, MROH5, MROH7, MRPL1, MRPL30, MRPL44, MRRF, MRTO4, MSC, MSH2, MSI2, MSRB1, MSRB2, MST1R, MT1M, MTA1, MTMR1, MTNR1A, MTPAP, MTUS1, MTUS2, MUC16, MUC4, MUC5B, MUC7, MUSTN1, MYBPC1, MYBPC2, MYD88, MYH15, MYH9, MYL3, MYL6, MYLK, MYLK4, MYO10, MYO15A, MYO16, MYO1B, MYO1D, MYO1E, MYO3B, MYO6, MYO7A, MYO9A, MYOM1, MYOM3, MYT1L, N4BP2L1, NAA60, NAALADL2, NAB1, NACC2, NALCN, NALF1, NAP1L2, NAV3, NBEAL1, NCAM1, NCAM2, NCAPD2, NCEH1, NCF2, NCKAP5, NCMAP, NCOR2, NCR1, NCSTN, NDC1, NDFIP1, NDRG2, NDRG4, NDUFA10, NDUFS7, NDUFV1, NECTIN4, NEK10, NETO1, NEU4, NEURL1, NFASC, NFATC2, NFATC3, NFYB, NGEF, NHERF2, NHS, NHSL3, NINJ2, NIPAL2, NIPAL3, NIPBL, NKD1, NKD2, NKX1-2, NKX2-6, NLRC5, NLRP2, NMT2, NNT, NOBOX, NOL4, NOL4L, NOL9, NOP2, NOS1AP, NOTCH3, NOX3, NPAS3, NPHP3, NPHP4, NR2E1, NR5A2, NRG1, NRG2, NSD3, NSMCE1, NSUN5, NT5C1B-RDH14, NT5DC3, NTM, NTNG1, NTRK3, NUDT13, NUDT6, NUP54, NUP58, NXN, NYX, OAF, OBSCN, ODAD1, OGA, OGN, OLA1, OLFM1, OPRK1, OPRPN, OR10AG1, OR10G8, OR11H4, OR11L1, OR14I1, OR1D2, OR1K1, OR1N2, OR2B3, OR2L13, OR2T10, OR2T6, OR4D10, OR4K13, OR4M1, OR51S1, OR52N5, OR56A1, OR5AK2, OR5AN1, OR5L2, OR6C70, OR6C76, OR8B4, OR8H1, OR8J1, OSBPL1A, OSBPL2, OSBPL3, OSBPL5, OSTM1, OVOL1, OVOL2, P2RX2, P2RX7, P2RY14, P2RY6, P3H2, P3H3, PABPN1L, PACRG, PACSIN2, PAG1, PAGE1, PAK1, PAK4, PALD1, PALMD, PAQR5, PARD3, PARD3B, PARD6G, PARP15, PATL2, PAX3, PAX5, PAX6, PAX7, PCBD2, PCBP3, PCCA, PCDH15, PCDH20, PCDH9, PCDHA11, PCDHB13, PCDHGB5, PCNT, PCNX1, PCNX2, PCNX3, PCYOX1L, PDC, PDCD1, PDCD1LG2, PDCD6, PDE11A, PDE2A, PDE8B, PDGFB, PDGFD, PDGFRA, PDK2, PDLIM1, PDPK1, PDXK, PDZK1IP1, PDZRN3, PEAK3, PEMT, PEX14, PEX5L, PGD, PGF, PGS1, PHACTR2, PHF14, PHF2, PHF20, PHF20L1, PHGDH, PHIP, PHLDA3, PHLDB1, PHTF2, PHYH, PI16, PI4KA, PID1, PIEZO1, PIGL, PIK3AP1, PIK3C2B, PIK3CB, PITX2, PKD1L1, PKHD1, PKLR, PKN1, PKNOX2, PLA1A, PLA2G10, PLA2G1B, PLA2G4A, PLA2G4D, PLA2G6, PLAC1, PLAGL1, PLB1, PLCB1, PLCB2, PLCD1, PLCD3, PLCE1, PLCG2, PLCZ1, PLD3, PLEKHA5, PLEKHA7, PLEKHG3, PLIN3, PLK5, PLN, PLOD2, PLPBP, PLPP1, PLS1, PLXNA1, PLXNB1, PLXNC1, PLXND1, PMCH, PNKD, PNOC, PNPLA5, PNPLA6, PNPLA7, POLB, POLI, POLN, POLR3E, POMGNT1, POPDC2, POU1F1, POU5F1, PPARA, PPARD, PPARGC1A, PPARGC1B, PPBP, PPEF1, PPFIA1, PPFIA2, PPFIA4, PPHLN1, PPIA, PPIL2, PPM1A, PPM1B, PPME1, PPP1CA, PPP1R13B, PPP1R16A, PPP1R16B, PPP2R2A, PPP2R2C, PPP2R5C, PRDM11, PRDM16, PRDM2, PRDX1, PREX1, PRG2, PRIMA1, PRKACB, PRKAG2, PRKAR1B, PRKAR2B, PRKCD, PRKCE, PRKCH, PRKCZ, PRKDC, PRKG2, PRKN, PRL, PRMT2, PROKR2, PRP4K, PRPF40A, PRPS2, PRR4, PRR5-ARHGAP8, PRRC2B, PRRX1, PRSS21, PRSS23, PRSS3, PRSS54, PRUNE2, PSAT1, PSD3, PSG2, PSMB2, PTAFR, PTGER1, PTGS1, PTP4A1, PTP4A2, PTPN13, PTPN14, PTPN21, PTPN3, PTPN5, PTPRD, PTPRE, PTPRN2, PTPRS, PTPRZ1, PUDP, PUM1, PUM2, PWWP2A, PXDN, PXK, QPRT, QTGAL, QTMAN, R3HCC1L, RAB11FIP4, RAB17, RAB3GAP1, RAB3IP, RAB7A, RABGAP1, RABGAP1L, RAD51B, RALBP1, RALGDS, RALGPS2, RALYL, RANBP3, RAP1GAP2, RAPGEF1, RAPGEF2, RAPGEF3, RAPGEF4, RARG, RASAL1, RASGEF1C, RASGRP1, RASSF4, RBFOX1, RBM20, RBM25, RBM26, RBM33, RBMS1, RBMX, RC3H2, RCAN1, RD3, RDH12, RERE, REXO2, RFT1, RFTN2, RGL1, RGMA, RGS22, RGS3, RGS6, RHBDL2, RHBG, RHEB, RHOBTB3, RHOJ, RIMBP2, RIMKLB, RIMS1, RIMS2, RIN3, RLF, RMND1, RNASEH1, RNF10, RNF121, RNF166, RNF180, RNF217, RNF220, RNF4, RNF43, RNLS, RORA, ROS1, RP1L1, RPAP3, RPH3A, RPL37A, RPTOR, RPUSD1, RRAGB, RRM1, RRM2, RRP1, RTEL1, RTF2, RTKN, RTN4RL2, RUNX1, RUVBL1, SAC3D1, SACK1A, SAMD8, SAMSN1, SARAF, SATB1, SCAF8, SCAMP4, SCAND3, SCAPER, SCG2, SCGN, SCIN, SCMH1, SCML4, SCN2A, SCN4A, SCNN1A, SCTR, SDCCAG8, SDK1, SDR9C7, SEC14L2, SEC14L4, SECTM1, SEMA4A, SEMA4B, SEMA4D, SEMA5B, SEMA6D, SENP6, SENP7, SERHL2, SERINC5, SERPINB10, SERPING1, SFMBT2, SFTPB, SGCZ, SGMS1, SGMS2, SGSM2, SH2D4B, SH3BP2, SH3BP4, SH3BP5L, SH3GLB2, SH3PXD2A, SH3PXD2B, SH3RF3, SH3TC2, SHANK2, SHB, SHISA6, SHOC2, SHPRH, SHTN1, SIAH1, SIDT2, SIPA1, SIPA1L1, SIPA1L3, SKP2, SLAIN2, SLAMF8, SLC10A7, SLC12A1, SLC12A3, SLC12A5, SLC14A2, SLC16A1, SLC17A8, SLC17A9, SLC1A1, SLC1A3, SLC1A7, SLC22A3, SLC24A4, SLC25A45, SLC25A47, SLC26A11, SLC28A1, SLC28A3, SLC29A1, SLC29A3, SLC2A5, SLC2A8, SLC2A9, SLC35A1, SLC35A3, SLC35F1, SLC35F3, SLC35H1, SLC37A1, SLC38A11, SLC38A2, SLC41A3, SLC44A5, SLC45A1, SLC46A1, SLC47A1, SLC4A5, SLC67A1, SLC6A14, SLC6A15, SLC6A20, SLC6A3, SLC6A4, SLC6A5, SLC6A8, SLC7A14, SLC7A5, SLC7A8, SLC9A1, SLC9A9, SLC9B1, SLCO1A2, SLCO1B3, SLCO4A1, SLF1, SLFN12, SLFN12L, SLIT1, SLIT2, SLITRK1, SLITRK6, SLX9, SMARCA1, SMARCB1, SMC6, SMCHD1, SMCO4, SMIM10, SMIM9, SMYD3, SNED1, SNRK, SNRNP40, SNRPC, SNRPN, SNTG2, SNUPN, SNX19, SNX20, SNX25, SNX29, SNX8, SOD1, SOD2, SORBS2, SORBS3, SORCS2, SOX5, SOX6, SOX7, SP110, SP3, SPACA5, SPAG16, SPAG9, SPARCL1, SPATA12, SPATA18, SPATS2L, SPIDR, SPINK4, SPINK9, SPINT2, SPMAP2, SPMIP5, SPMIP8, SPO11, SPPL2B, SPTBN4, SRBD1, SRC, SREK1, SRGAP1, SRGAP3, SRMS, SS18L1, SSBP3, SSH1, ST3GAL3, STAMBPL1, STAP1, STARD13, STAT2, STIM1, STIMATE-MUSTN1, STK3, STK32B, STRA8, STXBP5, SUCO, SUFU, SUGCT, SULT1B1, SUSD2, SUSD6, SVIL, SWT1, SYBU, SYK, SYNGR1, SYNJ2, TAB1, TAC3, TACC1, TACC2, TACC3, TACR2, TAF2, TAF4, TAFA2, TAFA4, TAFA5, TANC2, TANGO2, TAOK2, TAP2, TBC1D10A, TBC1D2, TBC1D21, TBC1D22A, TBC1D24, TBC1D2B, TBC1D8, TBC1D8B, TBC1D9, TBL1XR1, TBX22, TCERG1, TCERG1L, TCF12, TCF4, TCF7L1, TCF7L2, TCTN1, TDG, TDRD9, TEAD2, TEC, TECRL, TECTB, TEK, TENM4, TET2, TEX11, TEX22, TEX264, TEX36, TEX44, TFCP2L1, TFEC, TFIP11, TGFBR1, TGFBR3, TGM3, THADA, THAP12, THBS2, THOP1, THRA, THRB, THSD4, THUMPD3, TIRAP, TLK1, TLR6, TLR9, TM4SF1, TMBIM6, TMC2, TMCC2, TMCO5A, TMEM108, TMEM131, TMEM132A, TMEM161A, TMEM178B, TMEM181, TMEM182, TMEM201, TMEM223, TMEM230, TMEM266, TMEM45B, TMEM63B, TMEM9, TMPRSS11A, TMPRSS2, TNFRSF10D, TNFRSF9, TNFSF10, TNK2, TNMD, TNP1, TNP2, TNRC6B, TNS1, TNS3, TOLLIP, TOMM6, TOP2B, TOPBP1, TOR2A, TP63, TPH1, TRABD2B, TRAF5, TRAFD1, TRAK2, TRAM1L1, TRAPPC11, TRAPPC9, TRDN, TRERF1, TRIM14, TRIM16, TRIM24, TRIM25, TRIM29, TRIM6-TRIM34, TRIML2, TRIO, TRMT10A, TRMT9B, TRPC4AP, TRPV1, TRUB1, TSBP1, TSC2, TSC22D1, TSG101, TSGA10, TSHZ2, TSKS, TSNARE1, TSPAN11, TSPAN9, TSPO, TTBK1, TTC17, TTC28, TTC38, TTC7A, TTC9B, TTLL1, TTR, TUBA4B, TUBA8, TXK, TXNRD2, TYK2, UACA, UBAC2, UBAP1, UBE2H, UBE3C, UBN1, UBP1, UBQLN4, UBR3, UBTD1, UBTD2, UCN2, UCP3, UGT2A1, UGT2A3, ULK4, UNC13C, UNC5B, UNC93A, UNKL, UPB1, UPP2, USF2, USH1C, USH2A, USP28, USP34, USP48, USP49, USP51, USP6NL, USP7, UTF1, UTRN, UVRAG, UVSSA, UXS1, VAC14, VAMP8, VAPA, VASP, VDAC1, VDR, VIPR2, VN1R2, VNN2, VPS11, VPS26B, VPS45, VSIG1, VWA5B1, VWA7, VWA8, VWDE, VWF, WDFY1, WDFY2, WDR19, WDR25, WDR7, WDR89, WDTC1, WFDC1, WFIKKN1, WIPF1, WNK1, WNK2, WNT3A, WSCD1, WWC2, WWP2, XKR4, XKR6, XPO5, YAF2, YAP1, YY1, ZBED4, ZBTB20, ZBTB38, ZBTB40, ZBTB46, ZBTB7C, ZC3H14, ZC3H8, ZCCHC4, ZDHHC8, ZFP42, ZFR, ZFR2, ZFYVE28, ZGLP1, ZMAT4, ZMAT5, ZMIZ1, ZMYM2, ZMYND15, ZNF107, ZNF14, ZNF169, ZNF205, ZNF207, ZNF208, ZNF276, ZNF30, ZNF326, ZNF337, ZNF385D, ZNF395, ZNF407, ZNF423, ZNF431, ZNF445, ZNF479, ZNF488, ZNF527, ZNF546, ZNF558, ZNF608, ZNF618, ZNF648, ZNF667, ZNF678, ZNF77, ZNRF2, ZP3, ZPLD1, ZRANB1, ZSCAN31, ZZEF1

Column: 13148_2019_725_MOESM3_ESM.xlsx-Supporting_data2_DMRs_of_BPF-Unnamed_3
Genes (631): ABCA4, ABCC4, ABR, ACKR2, ACKR3, ADAMDEC1, ADAMTS10, ADAMTS12, ADAMTS17, ADAMTS20, ADAMTS3, ADAMTS6, ADARB1, ADCYAP1R1, ADGRE1, ADGRG1, ADGRV1, AFF3, AGAP1, AHRR, AKR1C4, ALKAL1, ALOX12, ALPK2, ALPL, AMBRA1, AMOT, AMPH, ANKAR, ANKRD12, ANKRD13B, ANKRD24, ANKRD33B, ANKRD44, ANKRD50, ANKS1B, ANTXR1, APH1B, ARF1, ARHGAP17, ARHGAP24, ARHGEF1, ARHGEF10, ARHGEF9, ASCC1, ASCC3, ASIC2, ATP2B2, ATXN1, ATXN7, AUTS2, AXL, BAAT, BACH1, BCL11A, BCL2, BEAN1, BICC1, BLOC1S2, BMAL1, BMP8A, BRD3, BTNL9, C13orf42, C1QTNF7, C1orf50, C20orf203, C2orf78, C6orf163, CACHD1, CACNA1B, CACNA2D3, CACNB2, CALN1, CAMKV, CAMSAP1, CAPZB, CARD19, CBLL2, CBLN2, CBX2, CCDC102B, CCDC68, CCDC81, CCNB1IP1, CCND3, CCNI, CCR6, CD226, CD247, CDS1, CELF5, CEMIP, CERS4, CFAP144, CFAP46, CFL1, CGA, CHAT, CHCHD5, CHN2, CHRNA3, CHRNB2, CIRBP, CLEC12A, CLEC14A, CLN8, CNGA1, CNTN1, COBLL1, COG2, COL12A1, COL17A1, COL20A1, COL4A2, COL6A3, COL6A6, COLEC12, CPB2, CPE, CPLANE1, CPNE8, CPS1, CPT2, CREB3L2, CRMP1, CROCC, CRTC2, CSGALNACT1, CSN1S1, CTAGE1, CTIF, CTNNA2, CTSC, CUL3, CUL7, CUX1, CXCL12, CYP2C9, CYP4F12, D2HGDH, DBX1, DEAF1, DENND3, DES, DGKG, DIP2A, DISP3, DKK3, DLGAP2, DNAAF5, DNAH14, DNAI1, DNAJC17, DNM1L, DNM2, DOCK1, DORIP1, DPH6, DPYSL3, DRC5, DRC8, DST, DTHD1, DUSP26, EBF3, EFEMP2, EGF, EGR4, EIF3A, ELMO1, EML3, ENPP6, ENTPD6, ENTPD8, EPHA8, EPX, ERC2, ERGIC1, ERICH1, ERVMER34-1, ESCO2, ESRRA, ETFA, EVX2, EYS, FABP12, FABP3, FABP6, FAM110B, FAM168A, FAM53B, FBRSL1, FBXL7, FBXO15, FDXR, FHL5, FHOD3, FKBP1A, FMN2, FOXB2, FOXO1, FRMD4A, FRMD4B, FTHL17, FTO, GABRA2, GABRB3, GAD1, GAPT, GARRE1, GBA3, GCNT2, GDAP2, GEMIN2, GLI3, GNAZ, GNG2, GNG7, GNPNAT1, GNPTAB, GOLGA7B, GOT1, GPD1, GPR83, GREB1, GRID2, GRK3, GSAP, GTF2F2, GULP1, H1-4, H3C1, HAUS6, HDAC2, HDAC4, HFE, HNRNPLL, HOOK1, HSPBAP1, HTR2A, HTR3D, IDO2, IFT172, IGBP1, IGF2, IGLON5, IGSF22, IKZF1, IL17D, IL1B, IL22RA2, IL23R, ING2, INPP4A, INSC, INSR, INSRR, INTS1, IRX6, ITPK1, ITPRID1, JUP, KCNA2, KCNA3, KCNC2, KCNH8, KCNN4, KDM5B, KIAA0319L, KIAA1217, KIAA1549L, KIAA2012, KIF23, KLHL31, KRABD1, KRABD2, KRTAP19-5, KRTAP20-1, KRTAP26-1, KRTAP4-2, KRTAP5-7, KSR1, LAMA3, LAYN, LCP1, LEO1, LGI2, LHPP, LHX6, LIG1, LINGO3, LMO3, LNPK, LOC391322, LPGAT1, LPL, LRIF1, LRIG1, LRP1, LRRC8D, LRRIQ3, LURAP1L, LYN, LYRM4, LYST, LZIC, MADD, MAGI1, MAMDC2, MAML2, MAML3, MAN1A1, MAP2K3, MAPDA, MAPK8IP1, MCTP2, ME2, MEGF11, MEI1, METTL21C, MFGE8, MLIP, MMP20, MOK, MORN4, MOV10, MROH9, MRPL14, MSR1, MSRA, MTA3, MTMR8, MUC1, MUC4, MUC5B, MUC6, MYBPC1, MYO18A, MYO1D, MYO1G, MYO3B, MYOZ2, MYRF, NAA25, NALCN, NANOGNB, NAV2, NBEA, NCAM1, NCLN, NDUFA10, NELFA, NGEF, NGLY1, NKAIN3, NLGN1, NLRP3, NOD2, NOL4, NOS2, NR3C2, NR5A2, NRG1, NRXN1, NSG1, NSMCE1, NT5DC3, NTNG2, NUMA1, NXN, NXPE1, OCA2, OGN, OPCML, OR1K1, OR2B11, OR2H1, OR2L13, OR2M2, OR4C45, OR4K1, OR4P4, OR51A2, OR5I1, OR5W2, OR6M1, OR8H1, OR9A2, OSBPL1A, OSBPL5, OTOP3, OVOL1, P3H2, PACRG, PADI6, PAPOLB, PARM1, PATL2, PCLO, PCMTD1, PCOLCE2, PCSK6, PDC, PDCD6, PDE3A, PDE4B, PDE6G, PFKP, PGBD5, PHKB, PHOX2A, PIAS2, PID1, PIK3R2, PILRA, PKD2L1, PKHD1, PLA2G4A, PLAAT2, PLCE1, PLCH2, PLCL2, PLXNA4, PNOC, POLR3H, POLRMT, PPARGC1B, PPP2R1B, PPP2R2A, PRDM16, PRDM2, PRKAR1B, PRKCZ, PRKG1, PRKN, PRMT1, PROS1, PRP4K, PRPF18, PRRX2, PRSS23, PSMB1, PTN, PTPN3, PTPN9, PTPRB, PTPRD, PTPRE, PTPRN2, PTPRU, PUF60, PXDNL, RAB17, RAB31, RAB3C, RABGEF1, RAD21, RADIL, RBM33, RBM45, RBMS3, RCBTB1, RERE, RFX6, RGS12, RGS5, RHPN1, RNF170, RNF220, ROBO1, ROR2, RORA, RPH3AL, RPL10L, RTN4R, RUNX1, RXRA, RYR2, S100G, S1PR1, SALL1, SALL3, SAMD10, SATB1, SAXO5, SBF2, SCG2, SCN1A, SCN2A, SCN8A, SCRT1, SCYL3, SDC1, SEC14L6, SEMA6D, SERPINB7, SGCZ, SH2D3A, SH3BP1, SHOC1, SIVA1, SIX6, SKIC8, SLC13A3, SLC16A1, SLC20A1, SLC20A2, SLC24A5, SLC25A35, SLC35E2B, SLC44A3, SLC4A5, SLC5A1, SLC6A12, SLC6A15, SLC7A6, SLCO2A1, SNTB1, SNTG2, SNX10, SOX6, SP100, SPACDR, SPATA17, SPRED2, SPRR2A, SPRTN, SPX, SRRD, SSBP3, ST18, ST3GAL1, ST6GALNAC5, STAG1, STEAP3, STIM1, STK32C, STRBP, STXBP4, SULT4A1, SUMF1, SURF6, SYCE1, SYNE1, SYT1, SYT10, SYT6, SYT7, TAF10, TAFA2, TAFA5, TANC2, TAP2, TBC1D31, TBX10, TCAF1, TCF7L1, TEC, TECTB, TENM3, TERB2, TFAP2D, TFB1M, TFDP1, TFR2, TGFBR3, THADA, THBS2, THSD4, THSD7B, TIE1, TINAG, TLE4, TMCC3, TMEM178B, TMEM268, TMPRSS15, TMPRSS6, TNRC6B, TNS1, TNS3, TP73, TPST2, TRAK1, TRAP1, TRAPPC9, TRERF1, TSPAN9, TSR2, TTLL5, TUBA8, TXK, TXNRD3, UBASH3B, UBE2D3, UBE2H, UBE4B, ULK4, USP47, VAT1L, VAV3, VCAM1, VDAC1, VGLL4, VSTM2A, VSTM5, WDR64, WDR7, WDTC1, WLS, WNT6, WNT9B, XXYLT1, YAP1, YIPF7, ZBTB20, ZBTB35, ZC3HC1, ZNF143, ZNF221, ZNF234, ZNF385D, ZNF423, ZNF618, ZNF707, ZNF835, ZNF836, ZNRF4, ZP1, ZZEF1
